Paper: PMC4271577
Source: Rummagene, which extracts columns of genes from supplementary tables. Genes are given as human symbols even where the study used another organism, and not in the table's order.

Column: fnagi-06-00339.nxml--Gene
Caption: membrane trafficking and autophagy, and summarize unresolved questions and future lines of enquiry. Table **1**  Genes and proteins implicated in various forms of centronuclear myopathy (CNM)MTM1DNM2BIN1RYR1TTNMTMR14CCDC78
Genes (7): BIN1 CCDC78 DNM2 MTM1 MTMR14 RYR1 TTN
